Paper: PMC10524764
Source: Rummagene, which extracts columns of genes from supplementary tables. Genes are given as human symbols even where the study used another organism, and not in the table's order.

Column: NIHMS1902325-supplement-Table_S3.docx-0-Gene
Caption: may elucidate processes related to rupture that are distinct from those involved in ovulation (**Table S3**)  Complete list of overlapping upregulated and downregulated genes in comparisons between the intracranial aneurysm (ICA) and chorioamniotic membrane rupture (CMR) data sets
Genes (59): SLC25A37, NUAK2, PLAUR, ENPP2, DTNA, TMEM158, PLSCR4, SERINC2, UPP1, COXFA4L3, SRPX, IER3, TMEM52B, TNFAIP3, MYH11, SLCO4A1, TSPAN13, GSTA4, ZBTB20, PPP1R14A, NAMPT, PCDH18, SNCAIP, EMX2, MAP3K5, RAMP1, NR2F2, PCCA, PGM5, EVA1C, IL6, CXCL8, PARM1, RGS5, GNA15, NFIB, MT2A, PLCL1, DYNC2LI1, DUSP5, NCALD, PDGFRB, MFAP4, COL11A1, C3orf52, MAMDC2, SLC7A5, TGFBI, ACACB, ECM2, HEPH, FBXL2, CA2, GJA4, SNX21, EBF1, CCL20, NAP1L3, PTGES
